Source: Rummagene, which extracts columns of genes from supplementary tables. Genes are given as human symbols even where the study used another organism, and not in the table's order.

Genes (6): CA13 CH25H CXCL3 OLR1 STEAP4 TNFRSF9
Column: v1.xml-Table_4-Unnamed_0

Paper: PMC4233653
